Paper: PMC4731307
Gene lists read by software from the paper's tables and supplementary files (Rummagene). Names were converted to human gene symbols, whatever the organism studied; row order is not kept.

Column: nihms744052.nxml--Unnamed_5
Caption: of FOXC1 reached genome-wide significance (OR = 1.25, P = 2.36×10−9) in stage 1 (**Table 1**)  Association and meta-analyses of the NEIGHBORHOOD and ANZRAG cohorts for the top-ranked lociGeneTMCO1AFAP1FOXC1CDKN2B-AS1ABCA1ATXN2SIX6GAS7TXNRD2
Genes (8): ABCA1, AFAP1, ATXN2, FOXC1, GAS7, SIX6, TMCO1, TXNRD2
